Source: Rummagene, which extracts columns of genes from supplementary tables. Genes are given as human symbols even where the study used another organism, and not in the table's order.

Genes (5): CASP8 MLKL RIPK1 RIPK3 TNFRSF1A
Column: v1.xml-Table_2-Protein

Paper: PMC11606530
